Source: Rummagene, which extracts columns of genes from supplementary tables. Genes are given as human symbols even where the study used another organism, and not in the table's order.

Genes (12): ACKR2, ATP5PF, C2, C3, C4A, C5, C6, DIO2, F2, F3, F5, MAB21L3
Column: 41564_2025_2175_MOESM10_ESM.xlsx-B_cccp_val_killing-position

Paper: PMC12669030
